Paper: PMC13602715
Source: Rummagene, which extracts columns of genes from supplementary tables. Genes are given as human symbols even where the study used another organism, and not in the table's order.

Column: mmc2.xlsx-Figure_6C-Cytokine
Genes (5): CXCL10 CCL5 CXCL8 CCL3 IFNB1
